Paper: PMC7604341
Source: Rummagene, which extracts columns of genes from supplementary tables. Genes are given as human symbols even where the study used another organism, and not in the table's order.

Column: Table_4.XLSX-Predicted_TFs_in_MIR143_peak-ZNF384
Caption: increased and decreased H3K27me3 repressed TF recruitments in the H3K27me3 enriched region of MIR143 (**Supplementary Table 4**)  Click here for additional data file
Genes (483): AR, ARID2, ARID3A, ARNT, ARRB1, ASCL1, ASCL2, ATF1, ATF2, ATF3, ATF4, ATF5, ATOH7, ATOH8, BACH1, BACH2, BARX2, BCL11A, BCL3, BCL6, BCL6B, BCOR, BDP1, BHLHE40, BHLHE41, BMAL1, BMAL2, BMI1, BPTF, BRCA1, BRD2, BRD3, BRD4, BRD7, BRF1, BTAF1, CAMTA2, CASP8AP2, CBFB, CBX1, CBX3, CBX4, CDK7, CDK8, CDK9, CDX2, CEBPA, CEBPB, CENPA, CHD1, CIC, CIITA, CLOCK, CNOT3, CREB1, CREB3L2, CREB3L3, CREBBP, CTBP2, CTCF, CTCFL, DDX5, DEAF1, DMRT1, DNMT1, DUX4, DUXA, E2F1, E2F2, E2F3, E2F4, E2F6, E2F7, E2F8, EBF1, EED, EGR1, EGR4, EHF, ELF1, ELF2, ELF3, ELF5, ELK3, ELL2, ELSPBP1, ENO1, EOMES, EP300, EPAS1, EPOP, ERG, ERMAP, ESR1, ESR2, ESRRA, ESRRB, ESRRG, ETS1, ETS2, ETV4, ETV5, ETV7, EWSR1, EZH1, EZH2, FEV, FIGLA, FLI1, FOS, FOSL1, FOXA1, FOXA2, FOXC2, FOXG1, FOXH1, FOXK1, FOXM1, FOXN3, FOXO3, FOXO6, FOXP1, FOXP4, FUBP1, GABPA, GATA1, GATA2, GATA3, GATA4, GATA6, GFI1B, GLI1, GLI2, GLIS2, GLIS3, GLYR1, GMEB1, GMEB2, GTF2B, GTF2I, GTF2IRD1, GTF3A, GTF3C2, GUCY2D, HAND1, HAND2, HCFC1, HDAC2, HDAC3, HES1, HES2, HES4, HES7, HESX1, HEY1, HEY2, HEYL, HIC1, HIC2, HIF1A, HIVEP2, HLTF, HNF4A, HNF4G, HOXA1, HOXA10, HOXA6, HOXA9, HOXB9, HSF1, ICE2, ID2, IKZF1, IKZF4, IL6, INSM1, IRF1, IRF2, IRF3, IRF4, IRF5, IRF8, IRF9, IRX4, JMJD6, JUN, JUND, KAT2B, KAT5, KAT8, KDM1A, KDM4A, KDM5A, KDM5B, KLF1, KLF11, KLF15, KLF16, KLF3, KLF4, KLF5, KLF6, KLF7, KLF8, KLF9, KMT2A, LEF1, LHX2, LMNB1, LMO2, LYL1, MAF, MAFA, MAFB, MAFF, MAFK, MAX, MAZ, MBD2, MECP2, MED1, MEF2C, MEIS1, MEIS2, MESP1, MITF, MLXIPL, MRE11, MTA3, MTF1, MXI1, MYB, MYC, MYEF2, MYF6, MYH11, MYOD1, MYOG, MZF1, NANOG, NCOR1, NCOR2, NEUROD1, NEUROG3, NFAT5, NFATC1, NFATC2, NFE2, NFE2L2, NFIC, NFIX, NFKB1, NFYA, NFYB, NFYC, NHLH1, NHLH2, NKX2-1, NOTCH1, NPAS2, NPAT, NR0B1, NR1D1, NR1H2, NR1H3, NR1H4, NR2C2, NR2F1, NR2F2, NR2F6, NR3C1, NR4A1, NR4A2, NR4A3, NR5A1, NR5A2, NR6A1, NRF1, ORC1, OSR2, OTX2, OVOL1, PATZ1, PAX3, PAX5, PAX6, PBX1, PBX3, PCGF2, PGR, PHF8, PIAS1, PKNOX2, PLAG1, PLAGL1, PML, POLR2A, POLR3A, POU2F1, POU5F1, PPARA, PPARD, PPARG, PPARGC1A, PRAME, PRDM1, PRDM4, PRKDC, PURA, RAC3, RAD21, RARA, RARB, RARG, RB1, RBCK1, RBL2, RBPJ, RCOR1, REL, RELA, RELB, REPIN1, REST, RFX1, RFX2, RFX3, RFX5, RNF2, RORA, RORC, RREB1, RUNX1, RUNX1T1, RUNX2, RUNX3, RXRA, RXRG, SALL4, SAP30, SETDB1, SF1, SIN3A, SIX5, SMAD1, SMAD2, SMAD3, SMAD4, SMARCA4, SMARCB1, SMARCC2, SMC1A, SMC3, SNAI1, SNAI2, SNAI3, SOHLH2, SOX10, SOX14, SOX17, SOX2, SOX4, SP1, SP2, SP3, SP4, SP5, SP7, SP8, SP9, SPDEF, SPI1, SPIB, SRC, SREBF1, SREBF2, SRF, STAG1, STAT1, STAT2, STAT3, STAT4, STAT5A, STAT5B, STAT6, SUMO1, SUMO2, SUPT20H, SUZ12, TAF1, TAF3, TAL1, TBL1X, TBL1XR1, TBP, TBX2, TBX5, TBXT, TCF12, TCF21, TCF3, TCF4, TCF7L2, TCFL5, TEAD1, TEAD2, TEAD4, TEF, TERF2, TFAP2A, TFAP2B, TFAP2C, TFAP2D, TFAP2E, TFAP4, TFCP2, TFDP1, TGIF1, TGIF2LY, THAP1, THAP11, THRA, THRB, TLX1, TLX2, TOP1, TOPORS, TP53, TP63, TP73, TRIM24, TRIM28, TRIM63, TTF1, TTF2, TWIST1, UBTF, USF1, USF2, VDR, VEZF1, XBP1, YBX1, YBX2, YY1, ZBED6, ZBTB14, ZBTB17, ZBTB18, ZBTB3, ZBTB33, ZBTB4, ZBTB7A, ZBTB7B, ZC3H8, ZEB1, ZFP42, ZFX, ZFY, ZHX1, ZIC1, ZIC3, ZIC5, ZKSCAN1, ZKSCAN4, ZNF143, ZNF148, ZNF202, ZNF219, ZNF250, ZNF263, ZNF274, ZNF280D, ZNF281, ZNF282, ZNF384, ZNF524, ZNF589, ZNF711, ZNF740, ZNF75A, ZNF76, ZNF92

Column: Table_4.XLSX-Homo_TFs_list-Symbol
Caption: increased and decreased H3K27me3 repressed TF recruitments in the H3K27me3 enriched region of MIR143 (**Supplementary Table 4**)  Click here for additional data file
Genes (1634): ADNP, ADNP2, AEBP2, AFF1, AFF2, AFF3, AFF4, AHCTF1, AHR, AHRR, AIRE, AKNA, ALX1, ALX3, ALX4, ANHX, ANKRD30A, AR, ARGFX, ARID1A, ARID1B, ARID2, ARID3A, ARID3B, ARID3C, ARID4A, ARID4B, ARID5A, ARID5B, ARNT, ARNT2, ARX, ASCL1, ASCL2, ASCL3, ASCL4, ASCL5, ATF1, ATF2, ATF3, ATF4, ATF5, ATF6, ATF6B, ATF7, ATMIN, ATOH1, ATOH7, ATOH8, BACH1, BACH2, BARHL1, BARHL2, BARX1, BARX2, BATF, BATF2, BATF3, BAZ2A, BAZ2B, BBX, BCL11A, BCL11B, BCL6, BCL6B, BCLAF1, BHLHA15, BHLHA9, BHLHE22, BHLHE23, BHLHE40, BHLHE41, BLZF1, BMAL1, BMAL2, BNC1, BNC2, BORCS8-MEF2B, BSX, CAMTA1, CAMTA2, CAPN15, CARF, CARHSP1, CASZ1, CBFB, CC2D1A, CCDC169-SOHLH2, CCDC88A, CDC5L, CDIP1, CDX1, CDX2, CDX4, CEBPA, CEBPB, CEBPD, CEBPE, CEBPG, CEBPZ, CENPA, CENPS, CENPT, CENPX, CIC, CIZ1, CLOCK, CNBP, CPEB1, CPHXL, CREB1, CREB3, CREB3L1, CREB3L2, CREB3L3, CREB3L4, CREB5, CREBL2, CREBRF, CREBZF, CREM, CRX, CSDC2, CSDE1, CSRNP1, CSRNP2, CSRNP3, CTCF, CTCFL, CUX1, CUX2, DACH1, DACH2, DBP, DBX1, DBX2, DDIT3, DEAF1, DLX1, DLX2, DLX3, DLX4, DLX5, DLX6, DMBX1, DMRT1, DMRT2, DMRT3, DMRTA1, DMRTA2, DMRTB1, DMRTC1, DMRTC1B, DMRTC2, DMTF1, DNAJC1, DNAJC2, DPRX, DRGX, DUX4, DUXA, DUXB, E2F1, E2F2, E2F3, E2F4, E2F5, E2F6, E2F7, E2F8, E4F1, EBF1, EBF2, EBF3, EBF4, EGR1, EGR2, EGR3, EGR4, EHF, ELF1, ELF2, ELF3, ELF4, ELF5, ELK1, ELK3, ELK4, EMX1, EMX2, EN1, EN2, EOMES, EPAS1, ERF, ERG, ESR1, ESR2, ESRRA, ESRRB, ESRRG, ESX1, ETS1, ETS2, ETV1, ETV2, ETV3, ETV3L, ETV4, ETV5, ETV6, ETV7, EVX1, EVX2, FAM170A, FERD3L, FEV, FEZF1, FEZF2, FIGLA, FIZ1, FLI1, FOS, FOSB, FOSL1, FOSL2, FOXA1, FOXA2, FOXA3, FOXB1, FOXB2, FOXC1, FOXC2, FOXD1, FOXD2, FOXD3, FOXD4, FOXD4L1, FOXD4L3, FOXD4L4, FOXD4L5, FOXD4L6, FOXE1, FOXE3, FOXF1, FOXF2, FOXG1, FOXH1, FOXI1, FOXI2, FOXI3, FOXJ1, FOXJ2, FOXJ3, FOXK1, FOXK2, FOXL1, FOXL2, FOXM1, FOXN1, FOXN2, FOXN3, FOXN4, FOXO1, FOXO3, FOXO4, FOXO6, FOXP1, FOXP2, FOXP3, FOXP4, FOXQ1, FOXR1, FOXR2, FOXS1, GABPA, GABPB1, GABPB2, GATA1, GATA2, GATA3, GATA4, GATA5, GATA6, GATAD1, GATAD2A, GATAD2B, GBX1, GBX2, GCFC2, GCM1, GCM2, GFI1, GFI1B, GLI1, GLI2, GLI3, GLI4, GLIS1, GLIS2, GLIS3, GLMP, GMEB1, GMEB2, GON4L, GPBP1, GPBP1L1, GRHL1, GRHL2, GRHL3, GSC, GSC2, GSX1, GSX2, GTF2I, GTF2IRD1, GTF2IRD2, GTF2IRD2B, GTF3A, GZF1, HAND1, HAND2, HBP1, HDX, HELT, HES1, HES2, HES3, HES4, HES5, HES6, HES7, HESX1, HEY1, HEY2, HEYL, HHEX, HIC1, HIC2, HIF1A, HIF3A, HINFP, HIVEP1, HIVEP2, HIVEP3, HLF, HLX, HMBOX1, HMG20A, HMG20B, HMGA1, HMGA2, HMGB1, HMGB2, HMGB3, HMGB4, HMGXB3, HMGXB4, HMX1, HMX2, HMX3, HNF1A, HNF1B, HNF4A, HNF4G, HOMEZ, HOPX, HOXA1, HOXA10, HOXA11, HOXA13, HOXA2, HOXA3, HOXA4, HOXA5, HOXA6, HOXA7, HOXA9, HOXB1, HOXB13, HOXB2, HOXB3, HOXB4, HOXB5, HOXB6, HOXB7, HOXB8, HOXB9, HOXC10, HOXC11, HOXC12, HOXC13, HOXC4, HOXC5, HOXC6, HOXC8, HOXC9, HOXD1, HOXD10, HOXD11, HOXD12, HOXD13, HOXD3, HOXD4, HOXD8, HOXD9, HSF1, HSF2, HSF4, HSF5, HSFX1, HSFX2, HSFX3, HSFX4, HSFY1, HSFY2, ID1, ID2, ID3, ID4, IKZF1, IKZF2, IKZF3, IKZF4, IKZF5, INSM1, INSM2, IRF1, IRF2, IRF3, IRF4, IRF5, IRF6, IRF7, IRF8, IRF9, IRX1, IRX2, IRX3, IRX4, IRX5, IRX6, ISL1, ISL2, ISX, JARID2, JAZF1, JDP2, JUN, JUNB, JUND, KHSRP, KIAA1549, KLF1, KLF10, KLF11, KLF12, KLF13, KLF14, KLF15, KLF16, KLF17, KLF18, KLF2, KLF3, KLF4, KLF5, KLF6, KLF7, KLF8, KLF9, KMT2C, KRABD5, L3MBTL1, L3MBTL3, L3MBTL4, LBX1, LBX2, LCOR, LCORL, LEF1, LEUTX, LHX1, LHX2, LHX3, LHX4, LHX5, LHX6, LHX8, LHX9, LIN28A, LIN28B, LITAF, LMX1A, LMX1B, LRRFIP1, LRRFIP2, LTF, LYAR, LYL1, MAEL, MAF, MAF1, MAFA, MAFB, MAFF, MAFG, MAFK, MAX, MAZ, MBD1, MBD2, MBD3, MBD4, MECOM, MECP2, MEF2A, MEF2B, MEF2C, MEF2D, MEIOSIN, MEIS1, MEIS2, MEIS3, MEOX1, MEOX2, MESP1, MESP2, MGA, MIDEAS, MIER1, MIER3, MIS18BP1, MITF, MIXL1, MKX, MLLT10, MLX, MLXIP, MLXIPL, MNT, MNX1, MSC, MSGN1, MSX1, MSX2, MTA1, MTA2, MTA3, MTF1, MXD1, MXD3, MXD4, MXI1, MYB, MYBL1, MYBL2, MYC, MYCL, MYCN, MYEF2, MYF5, MYF6, MYNN, MYOD1, MYOG, MYRF, MYRFL, MYSM1, MYT1, MYT1L, MZF1, NANOG, NANOGNB, NANOGP8, NCOA1, NCOR1, NCOR2, NEUROD1, NEUROD2, NEUROD4, NEUROD6, NEUROG1, NEUROG2, NEUROG3, NFAT5, NFATC1, NFATC2, NFATC3, NFATC4, NFE2, NFE2L1, NFE2L2, NFE2L3, NFIA, NFIB, NFIC, NFIL3, NFIX, NFKB1, NFKB2, NFRKB, NFX1, NFXL1, NFYA, NFYB, NFYC, NHLH1, NHLH2, NKRF, NKX1-1, NKX1-2, NKX2-1, NKX2-2, NKX2-3, NKX2-4, NKX2-5, NKX2-6, NKX2-8, NKX3-1, NKX3-2, NKX6-1, NKX6-2, NKX6-3, NME2, NOBOX, NOTO, NPAS1, NPAS2, NPAS3, NPAS4, NR0B1, NR0B2, NR1D1, NR1D2, NR1H2, NR1H3, NR1H4, NR1I2, NR1I3, NR2C1, NR2C2, NR2E1, NR2E3, NR2F1, NR2F2, NR2F6, NR3C1, NR3C2, NR4A1, NR4A2, NR4A3, NR5A1, NR5A2, NR6A1, NRF1, NRL, NSD2, OLIG1, OLIG2, OLIG3, ONECUT1, ONECUT2, ONECUT3, OSR1, OSR2, OTP, OTX1, OTX2, OVOL1, OVOL2, OVOL3, PARP12, PATZ1, PAX1, PAX2, PAX3, PAX4, PAX5, PAX6, PAX7, PAX8, PAX9, PAXBP1, PBRM1, PBX1, PBX2, PBX3, PBX4, PDX1, PEG3, PGR, PHB1, PHOX2A, PHOX2B, PHTF1, PIAS1, PIAS2, PIAS3, PIAS4, PITX1, PITX2, PITX3, PKNOX1, PKNOX2, PLAG1, PLAGL1, PLAGL2, PLEK, PLSCR1, PMS1, POU1F1, POU2F1, POU2F2, POU2F3, POU3F1, POU3F2, POU3F3, POU3F4, POU4F1, POU4F2, POU4F3, POU5F1, POU5F1B, POU5F2, POU6F1, POU6F2, PPARA, PPARD, PPARG, PRDM1, PRDM10, PRDM11, PRDM12, PRDM13, PRDM14, PRDM15, PRDM16, PRDM2, PRDM4, PRDM5, PRDM6, PRDM8, PRDM9, PREB, PROP1, PROX1, PROX2, PRRX1, PRRX2, PTF1A, PURA, PURB, PURG, RAG1, RARA, RARB, RARG, RAX, RAX2, RBAK, RBCK1, RBPJ, RBPJL, RCOR1, RCOR2, RCOR3, REL, RELA, RELB, REPIN1, RERE, REST, RFX1, RFX2, RFX3, RFX4, RFX5, RFX6, RFX7, RFX8, RFXANK, RHOXF1, RHOXF2, RHOXF2B, RLF, RORA, RORB, RORC, RREB1, RUNX1, RUNX2, RUNX3, RXRA, RXRB, RXRG, SALL1, SALL2, SALL3, SALL4, SAMD11, SATB1, SATB2, SCRT1, SCRT2, SCX, SEBOX, SETBP1, SETDB1, SETDB2, SFPQ, SHOX, SHOX2, SIM1, SIM2, SIX1, SIX2, SIX3, SIX4, SIX5, SIX6, SLC2A4RG, SMAD1, SMAD2, SMAD3, SMAD4, SMAD5, SMAD6, SMAD7, SMAD9, SMARCA1, SMARCAL1, SMARCC1, SMARCC2, SMARCE1, SNAI1, SNAI2, SNAI3, SNAPC4, SOHLH1, SOHLH2, SON, SOX1, SOX10, SOX11, SOX12, SOX13, SOX14, SOX15, SOX17, SOX18, SOX2, SOX21, SOX3, SOX30, SOX4, SOX5, SOX6, SOX7, SOX8, SOX9, SP1, SP100, SP110, SP140, SP140L, SP2, SP3, SP4, SP5, SP6, SP7, SP8, SP9, SPDEF, SPI1, SPIB, SPIC, SPZ1, SREBF1, SREBF2, SRF, SRY, SSRP1, ST18, STAT1, STAT2, STAT3, STAT4, STAT5A, STAT5B, STAT6, SUB1, TADA2A, TADA2B, TAL1, TAL2, TAX1BP1, TBR1, TBX1, TBX10, TBX15, TBX18, TBX19, TBX2, TBX20, TBX21, TBX22, TBX3, TBX4, TBX5, TBX6, TBXT, TCF12, TCF15, TCF19, TCF21, TCF23, TCF24, TCF25, TCF3, TCF4, TCF7, TCF7L1, TCF7L2, TCFL5, TEAD1, TEAD2, TEAD3, TEAD4, TEF, TERB1, TERF1, TERF2, TET2, TFAM, TFAP2A, TFAP2B, TFAP2C, TFAP2D, TFAP2E, TFAP4, TFB1M, TFCP2, TFCP2L1, TFDP1, TFDP2, TFDP3, TFE3, TFEB, TFEC, TGIF1, TGIF2, TGIF2LX, TGIF2LY, THAP1, THAP10, THAP11, THAP12, THAP2, THAP3, THAP4, THAP5, THAP6, THAP7, THAP8, THAP9, THRA, THRB, THYN1, TLX1, TLX2, TLX3, TMF1, TOX, TOX2, TOX3, TOX4, TP53, TP63, TP73, TPRX1, TRERF1, TRPS1, TSC22D1, TSC22D2, TSC22D3, TSC22D4, TSHZ1, TSHZ2, TSHZ3, TTF1, TUB, TULP1, TULP2, TULP3, TULP4, TWIST1, TWIST2, UBP1, UBTF, UBTFL1, UNCX, USF1, USF2, USF3, VAX1, VAX2, VDR, VENTX, VEZF1, VSX1, VSX2, WDHD1, WIZ, WT1, XBP1, XPA, YBX1, YBX2, YBX3, YEATS4, YY1, YY2, ZBED1, ZBED2, ZBED3, ZBED4, ZBED5, ZBED6, ZBTB1, ZBTB10, ZBTB11, ZBTB12, ZBTB14, ZBTB16, ZBTB17, ZBTB18, ZBTB2, ZBTB20, ZBTB21, ZBTB22, ZBTB24, ZBTB25, ZBTB26, ZBTB3, ZBTB32, ZBTB33, ZBTB34, ZBTB35, ZBTB37, ZBTB38, ZBTB39, ZBTB4, ZBTB40, ZBTB41, ZBTB42, ZBTB43, ZBTB44, ZBTB45, ZBTB46, ZBTB47, ZBTB48, ZBTB49, ZBTB5, ZBTB6, ZBTB7A, ZBTB7B, ZBTB7C, ZBTB8A, ZBTB8B, ZEB1, ZEB2, ZFAT, ZFHX2, ZFHX3, ZFHX4, ZFP1, ZFP14, ZFP2, ZFP28, ZFP3, ZFP30, ZFP36L1, ZFP36L2, ZFP37, ZFP41, ZFP42, ZFP57, ZFP62, ZFP64, ZFP69, ZFP69B, ZFP82, ZFP90, ZFP91, ZFP92, ZFPM1, ZFPM2, ZFTA, ZFX, ZFY, ZGLP1, ZGPAT, ZHX1, ZHX2, ZHX3, ZIC1, ZIC2, ZIC3, ZIC4, ZIC5, ZIK1, ZIM2, ZIM3, ZKSCAN1, ZKSCAN2, ZKSCAN3, ZKSCAN4, ZKSCAN5, ZKSCAN7, ZKSCAN8, ZMIZ1, ZMIZ2, ZNF10, ZNF100, ZNF101, ZNF107, ZNF112, ZNF114, ZNF117, ZNF12, ZNF121, ZNF124, ZNF132, ZNF133, ZNF134, ZNF135, ZNF136, ZNF138, ZNF14, ZNF140, ZNF141, ZNF142, ZNF143, ZNF146, ZNF148, ZNF154, ZNF155, ZNF157, ZNF16, ZNF160, ZNF165, ZNF169, ZNF17, ZNF174, ZNF175, ZNF177, ZNF18, ZNF180, ZNF181, ZNF182, ZNF184, ZNF189, ZNF19, ZNF195, ZNF197, ZNF2, ZNF20, ZNF200, ZNF202, ZNF205, ZNF207, ZNF208, ZNF211, ZNF212, ZNF213, ZNF214, ZNF215, ZNF217, ZNF219, ZNF22, ZNF221, ZNF222, ZNF223, ZNF224, ZNF225, ZNF226, ZNF227, ZNF229, ZNF23, ZNF230, ZNF232, ZNF233, ZNF234, ZNF235, ZNF236, ZNF239, ZNF24, ZNF248, ZNF25, ZNF250, ZNF251, ZNF253, ZNF254, ZNF256, ZNF257, ZNF26, ZNF260, ZNF263, ZNF264, ZNF266, ZNF267, ZNF268, ZNF273, ZNF274, ZNF275, ZNF276, ZNF277, ZNF28, ZNF280A, ZNF280B, ZNF280C, ZNF280D, ZNF281, ZNF282, ZNF283, ZNF284, ZNF285, ZNF286A, ZNF287, ZNF292, ZNF296, ZNF3, ZNF30, ZNF300, ZNF302, ZNF304, ZNF311, ZNF316, ZNF317, ZNF318, ZNF319, ZNF32, ZNF320, ZNF322, ZNF324, ZNF324B, ZNF326, ZNF329, ZNF331, ZNF333, ZNF334, ZNF335, ZNF337, ZNF33A, ZNF33B, ZNF34, ZNF341, ZNF343, ZNF345, ZNF347, ZNF35, ZNF350, ZNF354A, ZNF354B, ZNF354C, ZNF358, ZNF362, ZNF366, ZNF367, ZNF37A, ZNF382, ZNF383, ZNF384, ZNF385A, ZNF385B, ZNF391, ZNF394, ZNF395, ZNF396, ZNF397, ZNF398, ZNF404, ZNF407, ZNF408, ZNF41, ZNF410, ZNF414, ZNF415, ZNF416, ZNF417, ZNF418, ZNF419, ZNF420, ZNF423, ZNF425, ZNF426, ZNF429, ZNF43, ZNF430, ZNF431, ZNF432, ZNF433, ZNF436, ZNF438, ZNF439, ZNF44, ZNF440, ZNF441, ZNF442, ZNF443, ZNF444, ZNF445, ZNF446, ZNF449, ZNF45, ZNF454, ZNF460, ZNF461, ZNF462, ZNF467, ZNF468, ZNF469, ZNF470, ZNF471, ZNF473, ZNF479, ZNF48, ZNF480, ZNF483, ZNF484, ZNF485, ZNF486, ZNF487, ZNF488, ZNF490, ZNF491, ZNF492, ZNF493, ZNF496, ZNF497, ZNF500, ZNF501, ZNF502, ZNF503, ZNF506, ZNF507, ZNF510, ZNF511, ZNF512, ZNF512B, ZNF513, ZNF514, ZNF516, ZNF517, ZNF518A, ZNF518B, ZNF519, ZNF521, ZNF524, ZNF525, ZNF526, ZNF527, ZNF528, ZNF529, ZNF530, ZNF532, ZNF534, ZNF536, ZNF540, ZNF541, ZNF543, ZNF544, ZNF546, ZNF547, ZNF548, ZNF549, ZNF550, ZNF551, ZNF552, ZNF554, ZNF555, ZNF556, ZNF557, ZNF558, ZNF559, ZNF559-ZNF177, ZNF560, ZNF561, ZNF562, ZNF563, ZNF564, ZNF565, ZNF566, ZNF567, ZNF568, ZNF569, ZNF57, ZNF570, ZNF571, ZNF572, ZNF573, ZNF574, ZNF575, ZNF576, ZNF577, ZNF578, ZNF579, ZNF580, ZNF581, ZNF582, ZNF583, ZNF584, ZNF585A, ZNF585B, ZNF586, ZNF587, ZNF587B, ZNF589, ZNF592, ZNF594, ZNF595, ZNF596, ZNF597, ZNF599, ZNF600, ZNF605, ZNF606, ZNF607, ZNF608, ZNF609, ZNF610, ZNF611, ZNF613, ZNF614, ZNF615, ZNF616, ZNF618, ZNF619, ZNF620, ZNF621, ZNF622, ZNF623, ZNF624, ZNF625, ZNF626, ZNF627, ZNF628, ZNF629, ZNF630, ZNF639, ZNF641, ZNF644, ZNF646, ZNF648, ZNF649, ZNF652, ZNF653, ZNF654, ZNF655, ZNF658, ZNF66, ZNF660, ZNF662, ZNF664, ZNF665, ZNF667, ZNF668, ZNF669, ZNF670, ZNF671, ZNF672, ZNF674, ZNF675, ZNF676, ZNF677, ZNF678, ZNF679, ZNF680, ZNF681, ZNF682, ZNF683, ZNF684, ZNF687, ZNF688, ZNF689, ZNF69, ZNF691, ZNF692, ZNF695, ZNF696, ZNF697, ZNF699, ZNF7, ZNF70, ZNF700, ZNF701, ZNF704, ZNF705A, ZNF705B, ZNF705D, ZNF705G, ZNF706, ZNF707, ZNF708, ZNF709, ZNF71, ZNF710, ZNF711, ZNF713, ZNF714, ZNF716, ZNF717, ZNF718, ZNF721, ZNF723, ZNF724, ZNF726, ZNF727, ZNF728, ZNF729, ZNF730, ZNF732, ZNF735, ZNF736, ZNF737, ZNF74, ZNF740, ZNF746, ZNF747, ZNF749, ZNF750, ZNF75A, ZNF75D, ZNF76, ZNF761, ZNF763, ZNF764, ZNF765, ZNF766, ZNF768, ZNF77, ZNF770, ZNF771, ZNF772, ZNF773, ZNF774, ZNF775, ZNF776, ZNF777, ZNF778, ZNF780A, ZNF780B, ZNF782, ZNF783, ZNF784, ZNF785, ZNF786, ZNF787, ZNF789, ZNF79, ZNF790, ZNF791, ZNF792, ZNF793, ZNF799, ZNF8, ZNF80, ZNF800, ZNF805, ZNF808, ZNF81, ZNF813, ZNF814, ZNF816, ZNF821, ZNF823, ZNF827, ZNF829, ZNF83, ZNF831, ZNF835, ZNF836, ZNF837, ZNF84, ZNF841, ZNF844, ZNF845, ZNF846, ZNF85, ZNF850, ZNF852, ZNF853, ZNF860, ZNF865, ZNF875, ZNF878, ZNF879, ZNF880, ZNF883, ZNF888, ZNF891, ZNF90, ZNF91, ZNF92, ZNF93, ZNF98, ZNF99, ZNFX1, ZSCAN1, ZSCAN10, ZSCAN12, ZSCAN16, ZSCAN18, ZSCAN2, ZSCAN20, ZSCAN21, ZSCAN22, ZSCAN23, ZSCAN25, ZSCAN26, ZSCAN29, ZSCAN30, ZSCAN31, ZSCAN32, ZSCAN4, ZSCAN5A, ZSCAN5B, ZSCAN5C, ZSCAN9, ZXDA, ZXDB, ZXDC

Column: Table_4.XLSX-Homo_TFs_list-Ensembl
Caption: increased and decreased H3K27me3 repressed TF recruitments in the H3K27me3 enriched region of MIR143 (**Supplementary Table 4**)  Click here for additional data file
Genes (1638): ADNP, ADNP2, AEBP2, AFF1, AFF2, AFF3, AFF4, AHCTF1, AHR, AHRR, AIRE, AKNA, ALX1, ALX3, ALX4, ANHX, ANKRD30A, AR, ARGFX, ARID1A, ARID1B, ARID2, ARID3A, ARID3B, ARID3C, ARID4A, ARID4B, ARID5A, ARID5B, ARNT, ARNT2, ARX, ASCL1, ASCL2, ASCL3, ASCL4, ASCL5, ATF1, ATF2, ATF3, ATF4, ATF5, ATF6, ATF6B, ATF7, ATF7-NPFF, ATMIN, ATOH1, ATOH7, ATOH8, BACH1, BACH2, BARHL1, BARHL2, BARX1, BARX2, BATF, BATF2, BATF3, BAZ2A, BAZ2B, BBX, BCL11A, BCL11B, BCL6, BCL6B, BCLAF1, BHLHA15, BHLHA9, BHLHE22, BHLHE23, BHLHE40, BHLHE41, BLZF1, BMAL1, BMAL2, BNC1, BNC2, BSX, CAMTA1, CAMTA2, CAPN15, CARF, CARHSP1, CASZ1, CBFB, CC2D1A, CCDC169-SOHLH2, CCDC88A, CDC5L, CDIP1, CDX1, CDX2, CDX4, CEBPA, CEBPB, CEBPD, CEBPE, CEBPG, CEBPZ, CENPA, CENPS, CENPT, CENPX, CIC, CIZ1, CLOCK, CNBP, CPEB1, CPHXL, CPHXL2, CREB1, CREB3, CREB3L1, CREB3L2, CREB3L3, CREB3L4, CREB5, CREBL2, CREBRF, CREBZF, CREM, CRX, CSDC2, CSDE1, CSRNP1, CSRNP2, CSRNP3, CTCF, CTCFL, CUX1, CUX2, DACH1, DACH2, DBP, DBX1, DBX2, DDIT3, DEAF1, DLX1, DLX2, DLX3, DLX4, DLX5, DLX6, DMBX1, DMRT1, DMRT2, DMRT3, DMRTA1, DMRTA2, DMRTB1, DMRTC1, DMRTC1B, DMRTC2, DMTF1, DNAJC1, DNAJC2, DPRX, DRGX, DUX4, DUXA, DUXB, E2F1, E2F2, E2F3, E2F4, E2F5, E2F6, E2F7, E2F8, E4F1, EBF1, EBF2, EBF3, EBF4, EGR1, EGR2, EGR3, EGR4, EHF, ELF1, ELF2, ELF3, ELF4, ELF5, ELK1, ELK3, ELK4, EMX1, EMX2, EN1, EN2, EOMES, EPAS1, ERF, ERFL, ERG, ESR1, ESR2, ESRRA, ESRRB, ESRRG, ESX1, ETS1, ETS2, ETV1, ETV2, ETV3, ETV3L, ETV4, ETV5, ETV6, ETV7, EVX1, EVX2, FAM170A, FERD3L, FEV, FEZF1, FEZF2, FIGLA, FIZ1, FLI1, FOS, FOSB, FOSL1, FOSL2, FOXA1, FOXA2, FOXA3, FOXB1, FOXB2, FOXC1, FOXC2, FOXD1, FOXD2, FOXD3, FOXD4, FOXD4L1, FOXD4L3, FOXD4L4, FOXD4L5, FOXD4L6, FOXE1, FOXE3, FOXF1, FOXF2, FOXG1, FOXH1, FOXI1, FOXI2, FOXI3, FOXJ1, FOXJ2, FOXJ3, FOXK1, FOXK2, FOXL1, FOXL2, FOXL3, FOXM1, FOXN1, FOXN2, FOXN3, FOXN4, FOXO1, FOXO3, FOXO4, FOXO6, FOXP1, FOXP2, FOXP3, FOXP4, FOXQ1, FOXR1, FOXR2, FOXS1, GABPA, GABPB1, GABPB2, GATA1, GATA2, GATA3, GATA4, GATA5, GATA6, GATAD1, GATAD2A, GATAD2B, GBX1, GBX2, GCFC2, GCM1, GCM2, GFI1, GFI1B, GLI1, GLI2, GLI3, GLI4, GLIS1, GLIS2, GLIS3, GLMP, GMEB1, GMEB2, GON4L, GPBP1, GPBP1L1, GRHL1, GRHL2, GRHL3, GSC, GSC2, GSX1, GSX2, GTF2I, GTF2IRD1, GTF2IRD2, GTF2IRD2B, GTF3A, GZF1, HAND1, HAND2, HBP1, HDX, HELT, HES1, HES2, HES3, HES4, HES5, HES6, HES7, HESX1, HEY1, HEY2, HEYL, HHEX, HIC1, HIC2, HIF1A, HIF3A, HINFP, HIVEP1, HIVEP2, HIVEP3, HLF, HLX, HMBOX1, HMG20A, HMG20B, HMGA1, HMGA2, HMGB1, HMGB2, HMGB3, HMGB4, HMGXB3, HMGXB4, HMX1, HMX2, HMX3, HNF1A, HNF1B, HNF4A, HNF4G, HOPX, HOXA1, HOXA10, HOXA11, HOXA13, HOXA2, HOXA3, HOXA4, HOXA5, HOXA6, HOXA7, HOXA9, HOXB1, HOXB13, HOXB2, HOXB3, HOXB4, HOXB5, HOXB6, HOXB7, HOXB8, HOXB9, HOXC10, HOXC11, HOXC12, HOXC13, HOXC4, HOXC5, HOXC6, HOXC8, HOXC9, HOXD1, HOXD10, HOXD11, HOXD12, HOXD13, HOXD3, HOXD4, HOXD8, HOXD9, HSF1, HSF2, HSF4, HSF5, HSFX1, HSFX2, HSFX3, HSFX4, HSFY1, HSFY2, ID1, ID2, ID3, ID4, IKZF1, IKZF2, IKZF3, IKZF4, IKZF5, INSM1, INSM2, IRF1, IRF2, IRF3, IRF4, IRF5, IRF6, IRF7, IRF8, IRF9, IRX1, IRX2, IRX3, IRX4, IRX5, IRX6, ISL1, ISL2, ISX, JARID2, JAZF1, JDP2, JUN, JUNB, JUND, KHSRP, KIAA1549, KLF1, KLF10, KLF11, KLF12, KLF13, KLF14, KLF15, KLF16, KLF17, KLF18, KLF2, KLF3, KLF4, KLF5, KLF6, KLF7, KLF8, KLF9, KMT2C, KRABD5, L3MBTL1, L3MBTL3, L3MBTL4, LBX1, LBX2, LCOR, LCORL, LEF1, LEUTX, LHX1, LHX2, LHX3, LHX4, LHX5, LHX6, LHX8, LHX9, LIN28A, LIN28B, LITAF, LITAFD, LMX1A, LMX1B, LOC728743, LRRFIP1, LRRFIP2, LTF, LYAR, LYL1, MAEL, MAF, MAF1, MAFA, MAFB, MAFF, MAFG, MAFK, MAX, MAZ, MBD1, MBD2, MBD3, MBD4, MECOM, MECP2, MEF2A, MEF2C, MEF2D, MEIOSIN, MEIS1, MEIS2, MEIS3, MEOX1, MEOX2, MESP1, MESP2, MGA, MIDEAS, MIER1, MIER3, MIS18BP1, MITF, MIXL1, MKX, MLLT10, MLX, MLXIP, MLXIPL, MNT, MNX1, MSC, MSGN1, MSX1, MSX2, MTA1, MTA2, MTA3, MTF1, MXD1, MXD3, MXD4, MXI1, MYB, MYBL1, MYBL2, MYC, MYCL, MYCN, MYEF2, MYF5, MYF6, MYNN, MYOD1, MYOG, MYRF, MYRFL, MYSM1, MYT1, MYT1L, MZF1, NANOG, NANOGNB, NANOGP8, NCOA1, NCOR1, NCOR2, NEUROD1, NEUROD2, NEUROD4, NEUROD6, NEUROG1, NEUROG2, NEUROG3, NFAT5, NFATC1, NFATC2, NFATC3, NFATC4, NFE2, NFE2L1, NFE2L2, NFE2L3, NFIA, NFIB, NFIC, NFIL3, NFIX, NFKB1, NFKB2, NFRKB, NFX1, NFXL1, NFYA, NFYB, NFYC, NHLH1, NHLH2, NKRF, NKX1-1, NKX1-2, NKX2-1, NKX2-2, NKX2-3, NKX2-4, NKX2-5, NKX2-6, NKX2-8, NKX3-1, NKX3-2, NKX6-1, NKX6-2, NKX6-3, NME2, NOBOX, NOTO, NPAS1, NPAS2, NPAS3, NPAS4, NR0B1, NR0B2, NR1D1, NR1D2, NR1H2, NR1H3, NR1H4, NR1I2, NR1I3, NR2C1, NR2C2, NR2E1, NR2E3, NR2F1, NR2F2, NR2F6, NR3C1, NR3C2, NR4A1, NR4A2, NR4A3, NR5A1, NR5A2, NR6A1, NRF1, NRL, NSD2, OLIG1, OLIG2, OLIG3, ONECUT1, ONECUT2, ONECUT3, OSR1, OSR2, OTP, OTX1, OTX2, OVOL1, OVOL2, OVOL3, PARP12, PATZ1, PAX1, PAX2, PAX3, PAX4, PAX5, PAX6, PAX7, PAX8, PAX9, PAXBP1, PBRM1, PBX1, PBX2, PBX3, PBX4, PDX1, PEG3, PGR, PHB1, PHOX2A, PHOX2B, PHTF1, PIAS1, PIAS2, PIAS3, PIAS4, PITX1, PITX2, PITX3, PKNOX1, PKNOX2, PLAG1, PLAGL1, PLAGL2, PLEK, PLSCR1, PMS1, POU1F1, POU2F1, POU2F2, POU2F3, POU3F1, POU3F2, POU3F3, POU3F4, POU4F1, POU4F2, POU4F3, POU5F1, POU5F1B, POU5F2, POU6F1, POU6F2, PPARA, PPARD, PPARG, PRDM1, PRDM10, PRDM11, PRDM12, PRDM13, PRDM14, PRDM15, PRDM16, PRDM2, PRDM4, PRDM5, PRDM6, PRDM8, PRDM9, PREB, PROP1, PROX1, PROX2, PRRX1, PRRX2, PTF1A, PURA, PURB, PURG, RAG1, RARA, RARB, RARG, RAX, RAX2, RBAK, RBCK1, RBPJ, RBPJL, RCOR1, RCOR2, RCOR3, REL, RELA, RELB, REPIN1, RERE, REST, RFX1, RFX2, RFX3, RFX4, RFX5, RFX6, RFX7, RFX8, RFXANK, RHOXF1, RHOXF2, RHOXF2B, RLF, RORA, RORB, RORC, RREB1, RUNX1, RUNX2, RUNX3, RXRA, RXRB, RXRG, SALL1, SALL2, SALL3, SALL4, SAMD11, SATB1, SATB2, SCRT1, SCRT2, SCX, SEBOX, SETBP1, SETDB1, SETDB2, SFPQ, SHOX, SHOX2, SIM1, SIM2, SIX1, SIX2, SIX3, SIX4, SIX5, SIX6, SLC2A4RG, SMAD1, SMAD2, SMAD3, SMAD4, SMAD5, SMAD6, SMAD7, SMAD9, SMARCA1, SMARCAL1, SMARCC1, SMARCC2, SMARCE1, SNAI1, SNAI2, SNAI3, SNAPC4, SOHLH1, SOHLH2, SON, SOX1, SOX10, SOX11, SOX12, SOX13, SOX14, SOX15, SOX17, SOX18, SOX2, SOX21, SOX3, SOX30, SOX4, SOX5, SOX6, SOX7, SOX8, SOX9, SP1, SP100, SP110, SP140, SP140L, SP2, SP3, SP4, SP5, SP6, SP7, SP8, SP9, SPDEF, SPI1, SPIB, SPIC, SPZ1, SREBF1, SREBF2, SRF, SRY, SSRP1, ST18, STAT1, STAT2, STAT3, STAT4, STAT5A, STAT5B, STAT6, SUB1, TADA2A, TADA2B, TAL1, TAL2, TAX1BP1, TBR1, TBX1, TBX10, TBX15, TBX18, TBX19, TBX2, TBX20, TBX21, TBX22, TBX3, TBX4, TBX5, TBX6, TBXT, TCF12, TCF15, TCF19, TCF21, TCF23, TCF24, TCF25, TCF3, TCF4, TCF7, TCF7L1, TCF7L2, TCFL5, TEAD1, TEAD2, TEAD3, TEAD4, TEF, TERB1, TERF1, TERF2, TET2, TFAM, TFAP2A, TFAP2B, TFAP2C, TFAP2D, TFAP2E, TFAP4, TFB1M, TFCP2, TFCP2L1, TFDP1, TFDP2, TFDP3, TFE3, TFEB, TFEC, TGIF1, TGIF2, TGIF2LX, TGIF2LY, THAP1, THAP10, THAP11, THAP12, THAP2, THAP3, THAP4, THAP5, THAP6, THAP7, THAP8, THAP9, THRA, THRB, THYN1, TLX1, TLX2, TLX3, TMF1, TOX, TOX2, TOX3, TOX4, TP53, TP63, TP73, TPRX1, TRERF1, TRPS1, TSC22D1, TSC22D2, TSC22D3, TSC22D4, TSHZ1, TSHZ2, TSHZ3, TTF1, TUB, TULP1, TULP2, TULP3, TULP4, TWIST1, TWIST2, UBP1, UBTF, UBTFL1, UNCX, USF1, USF2, USF3, VAX1, VAX2, VDR, VENTX, VEZF1, VSX1, VSX2, WDHD1, WIZ, WT1, XBP1, XPA, YBX1, YBX2, YBX3, YEATS4, YY1, YY2, ZBED1, ZBED2, ZBED3, ZBED4, ZBED5, ZBED6, ZBTB1, ZBTB10, ZBTB11, ZBTB12, ZBTB14, ZBTB16, ZBTB17, ZBTB18, ZBTB2, ZBTB20, ZBTB21, ZBTB22, ZBTB24, ZBTB25, ZBTB26, ZBTB3, ZBTB32, ZBTB33, ZBTB34, ZBTB35, ZBTB37, ZBTB38, ZBTB39, ZBTB4, ZBTB40, ZBTB41, ZBTB42, ZBTB43, ZBTB44, ZBTB45, ZBTB46, ZBTB47, ZBTB48, ZBTB49, ZBTB5, ZBTB6, ZBTB7A, ZBTB7B, ZBTB7C, ZBTB8A, ZBTB8B, ZEB1, ZEB2, ZFAT, ZFHX2, ZFHX3, ZFHX4, ZFP1, ZFP14, ZFP2, ZFP28, ZFP3, ZFP30, ZFP36L1, ZFP36L2, ZFP37, ZFP41, ZFP42, ZFP57, ZFP62, ZFP64, ZFP69, ZFP69B, ZFP82, ZFP90, ZFP91, ZFP92, ZFPM1, ZFPM2, ZFTA, ZFX, ZFY, ZGLP1, ZGPAT, ZHX1, ZHX2, ZHX3, ZIC1, ZIC2, ZIC3, ZIC4, ZIC5, ZIK1, ZIM2, ZIM3, ZKSCAN1, ZKSCAN2, ZKSCAN3, ZKSCAN4, ZKSCAN5, ZKSCAN7, ZKSCAN8, ZMIZ1, ZMIZ2, ZNF10, ZNF100, ZNF101, ZNF107, ZNF112, ZNF114, ZNF12, ZNF121, ZNF124, ZNF132, ZNF133, ZNF134, ZNF135, ZNF136, ZNF138, ZNF14, ZNF140, ZNF141, ZNF142, ZNF143, ZNF146, ZNF148, ZNF154, ZNF155, ZNF157, ZNF16, ZNF160, ZNF165, ZNF169, ZNF17, ZNF174, ZNF175, ZNF177, ZNF18, ZNF180, ZNF181, ZNF182, ZNF184, ZNF189, ZNF19, ZNF195, ZNF197, ZNF2, ZNF20, ZNF200, ZNF202, ZNF205, ZNF207, ZNF208, ZNF211, ZNF212, ZNF213, ZNF214, ZNF215, ZNF217, ZNF219, ZNF22, ZNF221, ZNF222, ZNF223, ZNF224, ZNF225, ZNF226, ZNF227, ZNF229, ZNF23, ZNF230, ZNF232, ZNF233, ZNF234, ZNF235, ZNF236, ZNF239, ZNF24, ZNF248, ZNF25, ZNF250, ZNF251, ZNF253, ZNF254, ZNF256, ZNF257, ZNF26, ZNF260, ZNF263, ZNF264, ZNF266, ZNF267, ZNF268, ZNF273, ZNF274, ZNF275, ZNF276, ZNF277, ZNF28, ZNF280A, ZNF280B, ZNF280C, ZNF280D, ZNF281, ZNF282, ZNF283, ZNF284, ZNF285, ZNF286A, ZNF287, ZNF292, ZNF296, ZNF3, ZNF30, ZNF300, ZNF302, ZNF304, ZNF311, ZNF316, ZNF317, ZNF318, ZNF319, ZNF32, ZNF320, ZNF322, ZNF324, ZNF324B, ZNF326, ZNF329, ZNF331, ZNF333, ZNF334, ZNF335, ZNF337, ZNF33A, ZNF33B, ZNF34, ZNF341, ZNF343, ZNF345, ZNF347, ZNF35, ZNF350, ZNF354A, ZNF354B, ZNF354C, ZNF358, ZNF362, ZNF366, ZNF367, ZNF37A, ZNF382, ZNF383, ZNF384, ZNF385A, ZNF385B, ZNF391, ZNF394, ZNF395, ZNF396, ZNF397, ZNF398, ZNF404, ZNF407, ZNF408, ZNF41, ZNF410, ZNF414, ZNF415, ZNF416, ZNF417, ZNF418, ZNF419, ZNF420, ZNF423, ZNF425, ZNF426, ZNF429, ZNF43, ZNF430, ZNF431, ZNF432, ZNF433, ZNF436, ZNF438, ZNF439, ZNF44, ZNF440, ZNF441, ZNF442, ZNF443, ZNF444, ZNF445, ZNF446, ZNF449, ZNF45, ZNF454, ZNF460, ZNF461, ZNF462, ZNF467, ZNF468, ZNF469, ZNF470, ZNF471, ZNF473, ZNF479, ZNF48, ZNF480, ZNF483, ZNF484, ZNF485, ZNF486, ZNF487, ZNF488, ZNF490, ZNF491, ZNF492, ZNF493, ZNF496, ZNF497, ZNF500, ZNF501, ZNF502, ZNF503, ZNF506, ZNF507, ZNF510, ZNF511, ZNF512, ZNF512B, ZNF513, ZNF514, ZNF516, ZNF517, ZNF518A, ZNF518B, ZNF519, ZNF521, ZNF524, ZNF525, ZNF526, ZNF527, ZNF528, ZNF529, ZNF530, ZNF532, ZNF534, ZNF536, ZNF540, ZNF541, ZNF543, ZNF544, ZNF546, ZNF547, ZNF548, ZNF549, ZNF550, ZNF551, ZNF552, ZNF554, ZNF555, ZNF556, ZNF557, ZNF558, ZNF559, ZNF559-ZNF177, ZNF560, ZNF561, ZNF562, ZNF563, ZNF564, ZNF565, ZNF566, ZNF567, ZNF568, ZNF569, ZNF57, ZNF570, ZNF571, ZNF572, ZNF573, ZNF574, ZNF575, ZNF576, ZNF577, ZNF578, ZNF579, ZNF580, ZNF581, ZNF582, ZNF583, ZNF584, ZNF585A, ZNF585B, ZNF586, ZNF587, ZNF587B, ZNF589, ZNF592, ZNF594, ZNF595, ZNF596, ZNF597, ZNF599, ZNF600, ZNF605, ZNF606, ZNF607, ZNF608, ZNF609, ZNF610, ZNF611, ZNF613, ZNF614, ZNF615, ZNF616, ZNF618, ZNF619, ZNF620, ZNF621, ZNF622, ZNF623, ZNF624, ZNF625, ZNF626, ZNF627, ZNF628, ZNF629, ZNF630, ZNF639, ZNF641, ZNF644, ZNF646, ZNF648, ZNF649, ZNF652, ZNF653, ZNF654, ZNF655, ZNF658, ZNF66, ZNF660, ZNF662, ZNF664, ZNF665, ZNF667, ZNF668, ZNF669, ZNF670, ZNF671, ZNF672, ZNF674, ZNF675, ZNF676, ZNF677, ZNF678, ZNF679, ZNF680, ZNF681, ZNF682, ZNF683, ZNF684, ZNF687, ZNF688, ZNF689, ZNF69, ZNF691, ZNF692, ZNF695, ZNF696, ZNF697, ZNF699, ZNF7, ZNF70, ZNF700, ZNF701, ZNF704, ZNF705A, ZNF705B, ZNF705D, ZNF705G, ZNF706, ZNF707, ZNF708, ZNF709, ZNF71, ZNF710, ZNF711, ZNF713, ZNF714, ZNF716, ZNF717, ZNF718, ZNF721, ZNF722, ZNF723, ZNF724, ZNF726, ZNF727, ZNF728, ZNF729, ZNF730, ZNF732, ZNF735, ZNF736, ZNF737, ZNF74, ZNF740, ZNF746, ZNF747, ZNF749, ZNF750, ZNF75A, ZNF75D, ZNF76, ZNF761, ZNF763, ZNF764, ZNF765, ZNF766, ZNF768, ZNF77, ZNF770, ZNF771, ZNF772, ZNF773, ZNF774, ZNF775, ZNF776, ZNF777, ZNF778, ZNF780A, ZNF780B, ZNF782, ZNF783, ZNF784, ZNF785, ZNF786, ZNF787, ZNF789, ZNF79, ZNF790, ZNF791, ZNF792, ZNF793, ZNF799, ZNF8, ZNF80, ZNF800, ZNF805, ZNF808, ZNF81, ZNF813, ZNF814, ZNF816, ZNF821, ZNF823, ZNF827, ZNF829, ZNF83, ZNF831, ZNF835, ZNF836, ZNF837, ZNF84, ZNF841, ZNF844, ZNF845, ZNF846, ZNF85, ZNF850, ZNF852, ZNF853, ZNF860, ZNF865, ZNF875, ZNF878, ZNF879, ZNF880, ZNF888, ZNF891, ZNF892, ZNF90, ZNF91, ZNF92, ZNF93, ZNF98, ZNF99, ZNFX1, ZSCAN1, ZSCAN10, ZSCAN12, ZSCAN16, ZSCAN18, ZSCAN2, ZSCAN20, ZSCAN21, ZSCAN22, ZSCAN23, ZSCAN25, ZSCAN26, ZSCAN29, ZSCAN30, ZSCAN31, ZSCAN32, ZSCAN4, ZSCAN5A, ZSCAN5B, ZSCAN5C, ZSCAN9, ZXDA, ZXDB, ZXDC, ZZZ3

Column: Table_4.XLSX-TFs_vs_prediction-Blank_TFs
Caption: increased and decreased H3K27me3 repressed TF recruitments in the H3K27me3 enriched region of MIR143 (**Supplementary Table 4**)  Click here for additional data file
Genes (6): BRD3, CBFB, CREB1, FOXO6, RUNX2, TFCP2

Column: Table_4.XLSX-TFs_vs_Homo-Blank_TFs
Caption: increased and decreased H3K27me3 repressed TF recruitments in the H3K27me3 enriched region of MIR143 (**Supplementary Table 4**)  Click here for additional data file
Genes (13): CBFB, CREB1, CUX1, FOXO6, GATAD2A, HMGB3, JUNB, LRRFIP2, LYAR, RUNX2, SSRP1, TFCP2, THYN1

Column: Table_4.XLSX-TFs_vs_Homo-Antagonist_TFs
Caption: increased and decreased H3K27me3 repressed TF recruitments in the H3K27me3 enriched region of MIR143 (**Supplementary Table 4**)  Click here for additional data file
Genes (8): CBFB, FOXN4, GATAD2B, KIR3DL1, LRRFIP2, MTA2, ST18, TFAM

Column: Table_4.XLSX-TFs_vs_Homo-Agonist_TFs
Caption: increased and decreased H3K27me3 repressed TF recruitments in the H3K27me3 enriched region of MIR143 (**Supplementary Table 4**)  Click here for additional data file
Genes (5): CASZ1, CCDC88A, CNBP, GATA1, TFAM
